Gene lists read by software from the paper's tables and supplementary files (Rummagene). Names were converted to human gene symbols, whatever the organism studied; row order is not kept.

Genes (11): ASXL1 CUX1 DNMT3A FLT3 KRAS NF1 RUNX1 SRSF2 TET2 TP53 WT1
Column: JCMM-29-e70169-s002.docx-0-Mutation

Paper: PMC11724334
